Paper: PMC10358357
Gene lists read by software from the paper's tables and supplementary files (Rummagene). Names were converted to human gene symbols, whatever the organism studied; row order is not kept.

Column: Data_Sheet_1.docx-1-Gene_name
Caption: throughout pregnancy, and animals in the control (CON) group were fed a normal diet (**Supplementary Table S1**)  Click here for additional data file
Genes (16): PIK3R4 DYNLT1 EPHX2 BCL2 TTC8 TULP4 DKK3 OFD1 IFT81 IFT80 CAT TUBA8 SOD2 IFT88 AXIN2 BBIP1
